Paper: PMC12858893
Gene lists read by software from the paper's tables and supplementary files (Rummagene). Names were converted to human gene symbols, whatever the organism studied; row order is not kept.

Column: 41420_2025_2936_MOESM3_ESM.docx-1-Unnamed_0; 41420_2025_2936_MOESM3_ESM.docx-1-Unnamed_1
Genes (46): ABCA5, AGR3, ANG, ATF3, BNIP1, CCDC183, CCL4, CDRT4, CFAP53, CPQ, DSE, EDN1, EYA4, FEZF2, FGA, FGG, HLA-DQB1, INHBA, KRT17, LGALS1, MAP3K12, MEP1A, MPZL3, NADK, NNAT, NSUN7, PDLIM3, PLA2G12B, PLEKHG6, PROC, PTPRJ, S100P, SERGEF, SERPINA4, SERPINF1, SLC17A4, SLC25A51, SPINK5, TBX3, TEP1, TESC, TM4SF4, TRANK1, ZHX2, ZNF701, ZNF761
